Paper: PMC6093218
Gene lists read by software from the paper's tables and supplementary files (Rummagene). Names were converted to human gene symbols, whatever the organism studied; row order is not kept.

Column: NIHMS942946-supplement-Sup_Table_5.xlsx-Sheet_1-Unnamed_26
Genes (8): MYB, ALK, BCOR, BRAF, MET, MN1, EWSR1, MYBL1
